Source: Rummagene, which extracts columns of genes from supplementary tables. Genes are given as human symbols even where the study used another organism, and not in the table's order.

Genes (135): A2M ACAT2 AIF1L ALDH2 ALDH3B2 ANXA3 AP3S2 APOC1 ARHGAP8 ASS1 ATP6V0E2 BHLHE40 BPIFB2 C1R C1S CCDC152 CCR7 CD52 CD81 CDK2AP1 CDO1 CGA CHI3L1 CISD3 CLEC3A CP CPB1 CRIP1 CRYM CSRP2 CWC25 CXCL1 CXCL10 CXCL14 CXCL17 CYB561A3 CYP4Z1 DCD DEPP1 EIF4G1 FAM3B FBP1 FCER1G FOXA1 FXYD5 GABRP GATA3 GBP1 GPNMB GRINA GSDMB HEXA HLA-A HLA-DMA HLA-DPB1 HLA-DQB1 HLA-DRB1 ID3 IFI27 IFIT3 IFITM1 IFITM2 IFITM3 IGFBP2 IL32 ILF3 ISG15 ITGB6 JCHAIN KRT81 LCP1 LDHB LIMCH1 LRRC1 MFSD2A MLLT6 MPC1 MSN MUC1 NCOA7 NF1 NFKBIZ NHERF1 NME4 NR4A1 ORMDL3 P4HA2 PABPC4 PCGF2 PER2 PIP PIP4K2B PKIB PLEKHA5 PLSCR1 PNMT PPP1R14C PPP3CA PSAT1 PSMB8 PSMB9 PXMP4 RBM6 REEP3 RGS1 RND3 RNF10 RNF135 S100A4 S100A7 SCGB1D2 SCGB2A1 SCPEP1 SELENOP SERHL2 SERPING1 SLC30A8 SLC39A4 SLC40A1 SNCG SOD2 SPP1 SRGN SSU72 STAT1 SULT1E1 TCEAL9 THRSP TMEM176B TMPRSS4 TRIM16 TSPAN13 VSNL1 WFDC2 ZFAND5
Column: Table_7.XLSX-pantherGeneList-Gene_Name
Caption: characterized each DEG according to their role in signaling pathways associated with trastuzumab response (**Supplementary Table 7**)  Characterization of each DEG identified in the RNA-Seq data set from NCBI Gene Expression Omnibus with respect to biological processes involved in the trastuzumab treatment response  Click here for additional data file

Genes (9): BHLHE40 CRIP1 FOXA1 NFKBIZ PCGF2 PER2 RNF10 SSU72 STAT1
Column: Table_7.XLSX-Characterization-Unnamed_2

Genes (215): ABCA9 ABCB5 ABCD2 ACACB ACADL ACTG2 ACVR1C ADAM33 ADH1B ADIPOQ ADRA1A AKR1C1 AKR1C2 ALB ALDH1L1 ALDH3A1 ALKAL2 ANGPT4 ANGPTL7 ANGPTL8 ANLN APOB AQP5 ASPA ASPM ASPNAT ATOH8 ATP1A2 AVPR2 BBOX1 BIRC5 BMP3 BMP5 C10orf90 C14orf180 C1QTNF9 CA3 CA4 CAPN6 CAVIN2 CCL11 CCL14 CCL21 CCN4 CD300LG CD36 CDC25C CDO1 CEACAM5 CEP55 CES1 CFD CHL1 CHRDL1 CIDEA CIDEC CKAP2L CLEC3B CNN1 CNTFR CNTNAP2 COL10A1 COL17A1 COMP CPA1 CRYAB CXCL2 DACT2 DES DLGAP5 DMD DNASE1L3 DPP6 DSG1 ECRG4 ELF5 EMILIN3 EPYC EXO1 FABP4 FAM107A FGF2 FGFBP2 FHL1 FN1 FOSB FRMD1 G0S2 GABRD GDF10 GFAP GJB2 GLYAT GPAM GPC3 GPD1 GPIHBP1 GPX3 GRIA4 GRIN2B GSTA1 H2AC7 H3C4 HBA2 HBB HJURP HLF HSPB6 HSPB7 IGFBP6 IL33 IQGAP3 ITGA7 ITIH5 KCNIP2 KCNJ16 KIF14 KIF20A KIF4A KIT KLB KLF15 KLHL31 KRT14 KRT5 LEP LIPE LPL LRRC15 LRRC2 LYVE1 MAMDC2 MAOA MAP1LC3C MASP1 MATN2 MEOX1 MLXIPL MME MMP1 MMRN1 MRAP MYBL2 MYBPC1 MYH11 MYOC MYOM1 NEIL3 NEK2 NLGN1 NPR1 NRXN1 NTF4 NTRK2 NUF2 OLFM4 PBK PCK1 PCLAF PDK4 PENK PI16 PIGR PITX1 PKMYT1 PLIN4 PLP1 PLPP4 PPEF1 PPP1R14A PPP1R1A PPP1R1B PTPRZ1 RBP4 RDH5 RGS6 RRM2 S100B S100P SAA2 SCARA5 SCGB3A1 SCN3A SFRP1 SGCG SGK2 SLC19A3 SLC22A3 SLC2A4 SLC7A10 SMYD1 STAB2 STAC2 SYN2 SYNM TAT TDO2 TF TGFBR3 THRSP TMEM100 TMEM132C TNMD TNNT1 TNNT3 TNXB TOP2A TPX2 TRDN TSLP UBE2C UHRF1 VEGFD WIF1 ZBTB16
Column: Table_4.XLS-Planilha1-Unnamed_4
Caption: The node degree of each protein was calculated through automated counting of their edges (**Supplementary Table 4**)  Node degree for differentially expressed genes  Click here for additional data file

Genes (294): ABCA10 ABCA8 ABCA9 ABCB5 ABCD2 ACACB ACADL ACKR1 ACTG2 ACVR1C ADAM33 ADAMTS14 ADGRD2 ADH1B ADH1C ADIPOQ ADRA1A AKR1C1 AKR1C2 ALB ALDH1L1 ALDH3A1 ALKAL2 ANGPT4 ANGPTL1 ANGPTL7 ANGPTL8 ANLN APOB AQP5 AQP7 ASPA ASPM ASPNAT ATOH8 ATP1A2 AVPR2 B3GALT1 BBOX1 BIRC5 BMP3 BMP5 BTNL9 C10orf90 C14orf180 C1QTNF9 CA3 CA4 CADM3 CAPN6 CAVIN2 CCDC178 CCL11 CCL14 CCL21 CCN4 CD300LG CD36 CDC25C CDO1 CEACAM5 CEP55 CES1 CFD CHD9NB CHL1 CHRDL1 CIDEA CIDEC CKAP2L CLEC3B CNN1 CNTFR CNTNAP2 CNTNAP3 CNTNAP3B COL10A1 COL11A1 COL17A1 COL6A6 COMP CPA1 CRHBP CRYAB CXCL2 DACT2 DCT DES DLGAP5 DMD DNASE1L3 DPP6 DSG1 ECRG4 ELF5 EMILIN3 EPYC EXO1 FABP4 FAM107A FAM180B FAT2 FGF2 FGFBP2 FHL1 FMO2 FN1 FOSB FREM1 FRMD1 FXYD1 G0S2 GABRD GABRE GABRP GDF10 GFAP GJB2 GLYAT GPAM GPC3 GPD1 GPIHBP1 GPR17 GPX3 GRIA4 GRIN2B GRM4 GSTA1 H2AC7 HBA2 HBB HEPACAM HIF3A HJURP HLF HPSE2 HSD17B13 HSD17B6 HSPB6 HSPB7 IGFBP6 IGSF10 IL33 INHBA INSYN2B IQGAP3 IRX1 ITGA7 ITIH5 KCNB1 KCNIP2 KCNJ16 KIF14 KIF20A KIF4A KIT KLB KLF15 KLHL31 KRT14 KRT5 KY LAMP5 LEP LGALS12 LIPE LPL LRRC15 LRRC2 LRRC3B LVRN LYVE1 MAMDC2 MAOA MAP1LC3C MASP1 MATN2 MEOX1 MGAM2 MLXIPL MME MMP1 MMP11 MMP13 MMRN1 MRAP MYBL2 MYBPC1 MYH11 MYOC MYOM1 NEIL3 NEK2 NKAIN1 NLGN1 NMUR1 NNAT NPR1 NRG2 NRXN1 NTF4 NTRK2 NUF2 OLFM4 OSR1 OXTR PAMR1 PBK PCK1 PCLAF PCOLCE2 PDE1C PDK4 PENK PI16 PIGR PIK3C2G PITX1 PKHD1L1 PKMYT1 PLD5 PLIN1 PLIN4 PLP1 PLPP4 PPEF1 PPP1R14A PPP1R1A PPP1R1B PRRG3 PTCHD1 PTPRZ1 RBP4 RDH5 RELN RERGL RGN RGS6 RRM2 S100B S100P SAA1 SAA2 SAA2-SAA4 SAMD5 SCARA5 SCGB3A1 SCN2B SCN3A SCN4A SFRP1 SGCG SGK2 SLC17A7 SLC19A3 SLC22A3 SLC24A2 SLC27A6 SLC2A4 SLC7A10 SMYD1 SOSTDC1 SPX STAB2 STAC2 SYN2 SYNM TACR1 TAT TDO2 TF TGFBR3 THRSP TIMP4 TMEM100 TMEM132C TNMD TNNT1 TNNT3 TNXB TOP2A TPX2 TRARG1 TRDN TRPM3 TSLP TTYH1 UBE2C UHRF1 VEGFD VIT WIF1 ZBTB16
Column: Table_1.XLS-pantherGeneList_GO-Emsemble
Caption: following the Gene Ontology (GO) classification (Thomas et al., 2003; Mi et al., 2010) (**Supplementary Table 1**)  Characterization of each DEG identified in the RNA-Seq data set from TCGA concerning their respective biological process, following the Gene Ontology (GO) classification  Click here for additional data file

Genes (301): ABCA10 ABCA8 ABCA9 ABCB5 ABCD2 ACACB ACADL ACKR1 ACTG2 ACVR1C ADAM33 ADAMTS14 ADGRD2 ADH1B ADH1C ADIPOQ ADRA1A AKR1C1 AKR1C2 ALB ALDH1L1 ALDH3A1 ALKAL2 ANGPT4 ANGPTL1 ANGPTL7 ANGPTL8 ANLN APOB AQP5 AQP7 ASPA ASPM ASPNAT ATOH8 ATP1A2 AVPR2 B3GALT1 BBOX1 BIRC5 BMP3 BMP5 BTNL9 C10orf90 C14orf180 C1QTNF9 CA3 CA4 CADM3 CAPN6 CAVIN2 CCDC178 CCL11 CCL14 CCL21 CCN4 CD300LG CD36 CDC25C CDO1 CEACAM5 CEP55 CES1 CFD CHD9NB CHL1 CHRDL1 CIDEA CIDEC CKAP2L CLEC3B CNN1 CNTFR CNTNAP2 CNTNAP3 CNTNAP3B COL10A1 COL11A1 COL17A1 COL25A1 COL6A6 COMP CPA1 CRHBP CRYAB CXCL2 DACT2 DCT DES DLGAP5 DMD DNASE1L3 DPP6 DSG1 ECRG4 ELF5 EMILIN3 EPYC EXO1 FABP4 FAM107A FAM180B FAT2 FGF2 FGFBP2 FHL1 FMO2 FN1 FOSB FREM1 FRMD1 FXYD1 G0S2 GABRD GABRE GABRP GDF10 GFAP GJB2 GLYAT GPAM GPC3 GPD1 GPIHBP1 GPR17 GPX3 GRIA4 GRIN2B GRM4 GSTA1 H2AC7 H3C10 H3C4 HBA2 HBB HEPACAM HIF3A HJURP HLF HPSE2 HSD17B13 HSD17B6 HSPB6 HSPB7 IGFBP6 IGSF10 IL17B IL33 INHBA INSYN2B IQGAP3 IRX1 ITGA7 ITIH5 KCNB1 KCNIP2 KCNJ16 KIF14 KIF20A KIF4A KIT KLB KLF15 KLHL31 KRT14 KRT5 KY LAMP5 LEP LGALS12 LIPE LPL LRRC15 LRRC2 LRRC3B LRRN4CL LVRN LYVE1 MAMDC2 MAOA MAP1LC3C MASP1 MATN2 MEOX1 MGAM2 MLXIPL MME MMP1 MMP11 MMP13 MMRN1 MRAP MUCL1 MYBL2 MYBPC1 MYEOV MYH11 MYOC MYOM1 NEIL3 NEK2 NKAIN1 NLGN1 NMUR1 NNAT NPR1 NRG2 NRXN1 NTF4 NTRK2 NUF2 OLFM4 OSR1 OXTR PAMR1 PBK PCK1 PCLAF PCOLCE2 PDE1C PDK4 PENK PI16 PIGR PIK3C2G PITX1 PKHD1L1 PKMYT1 PLD5 PLIN1 PLIN4 PLP1 PLPP4 PPEF1 PPP1R14A PPP1R1A PPP1R1B PRRG3 PTCHD1 PTPRZ1 RBP4 RDH5 RELN RERGL RGN RGS6 RRM2 S100B S100P SAA1 SAA2 SAA2-SAA4 SAMD5 SCARA5 SCGB3A1 SCN2B SCN3A SCN4A SFRP1 SGCG SGK2 SLC17A7 SLC19A3 SLC22A3 SLC24A2 SLC27A6 SLC2A4 SLC7A10 SMYD1 SOSTDC1 SPX STAB2 STAC2 SYN2 SYNM TACR1 TAT TDO2 TF TGFBR3 THRSP TIMP4 TMEM100 TMEM132C TNMD TNNT1 TNNT3 TNXB TOP2A TPX2 TRARG1 TRDN TRPM3 TSLP TTYH1 UBE2C UHRF1 VEGFD VIT WIF1 ZBTB16
Column: Table_6.XLSX-Planilha1-DEG
Caption: **Supplementary Table 6**  Values attributed to each gene considering the four prioritization parameters: density in the Hopfield network; number of GOs related to cancer development; number of patients with the gene active only in the tumor sample (biomarker); and node degree  Click here for additional data file

Paper: PMC7154169
